Paper: PMC10765304
Source: Rummagene, which extracts columns of genes from supplementary tables. Genes are given as human symbols even where the study used another organism, and not in the table's order.

Column: main.nxml--Target_cell
Caption: Multiple gene modification methods can arbitrarily insert miRNA-related genes into exosomes to become drugs (**Table 1**)  Targeted uses of microRNA drug therapyKCTP53INP1PI3KR2LATS2CARD10ANGPT2ECIRAK1Smad4PPARGmφFbIL-17RαCOL1A2IL-33MEF2ADPC
Genes (10): ANGPT2, CALCA, CARD10, COL1A2, IRAK1, LATS2, MEF2A, PPARG, QPCT, TP53INP1
